Paper: PMC4958965 (part 3 of 6)
Source: Rummagene, which extracts columns of genes from supplementary tables. Genes are given as human symbols even where the study used another organism, and not in the table's order.

Column: srep30281-s13.xls-A3YvsF110-TargetGene
Caption: Supplementary Table S12
Genes (1425): A1BG, AAMDC, AARSD1, ABCA3, ABCB8, ABCB9, ABCD4, ABCF2, ABCG4, ABHD11, ABHD14A, ABL1, ABTB3, ACAA1, ACAD8, ACADVL, ACBD5, ACKR1, ACKR3, ACO1, ACO2, ACOT13, ACOX1, ACTA1, ACTG2, ACTN3, ACTN4, ACTR3B, ACY1, ADA, ADCK5, ADCY9, ADD2, ADM5, ADPGK, ADPRHL1, ADRA2A, ADRM1, ADSS1, AFG3L2, AGER, AGPAT2, AHSP, AIFM1, AIFM2, AJAP1, AJUBA, AK8, AKR1A1, AKT3, ALDH1A3, ALG3, ALOX12B, ALS2CL, ALX3, ANAPC11, ANAPC15, ANGPTL6, ANKZF1, ANO10, ANXA13, ANXA2, AP1M1, AP2S1, AP3B2, APBA3, APLP1, APOA2, APOA4, APOC2, APRT, APTX, AQP4, AQP7, ARAP3, ARHGAP10, ARHGAP22, ARHGDIA, ARHGDIG, ARHGEF40, ARID1B, ARL6IP4, ARMC5, ARMC7, ARPC1B, ARSL, ASAP2, ASB12, ASB13, ASCC2, ASIC2, ASPHD1, ASPSCR1, ATG13, ATG14, ATP13A1, ATP1A4, ATP1B2, ATP2C2, ATP5MC2, ATP5PD, ATP6V1F, ATP7A, ATP8B4, ATP9B, ATXN2, ATXN7L2, AURKA, AURKAIP1, B3GALT6, B3GAT3, B3GLCT, B3GNT7, B4GALT5, B4GALT7, BAG5, BAG6, BATF, BATF3, BCAN, BCAP31, BCAR1, BCAT2, BCL2L11, BCL2L12, BCL7A, BCL7C, BCL9L, BCO1, BCORL1, BEST4, BFAR, BFSP1, BGLAP, BIK, BIN3, BLK, BLVRB, BMP4, BOP1, BORCS5, BPIFA1, BPIFC, BRCA1, BRD8, BRI3BP, BRS3, BSCL2, BSG, BTBD2, BUD13, C1QA, C1QC, C1QTNF1, C1QTNF12, C1QTNF5, C2, CA4, CACNA1D, CACNB3, CACNG2, CACTIN, CACUL1, CADM3, CALY, CAMKV, CAMSAP3, CAPG, CARD11, CARD14, CARHSP1, CARM1, CAVIN3, CBLC, CBLN3, CBLN4, CBX4, CCDC106, CCDC12, CCDC124, CCDC167, CCDC22, CCDC70, CCDC8, CCDC85B, CCDC86, CCKBR, CCL14, CCL5, CCND1, CCNO, CCNQ, CCR6, CCS, CCT7, CD247, CD248, CD300A, CD320, CD79B, CDC20B, CDC25A, CDC37, CDC42, CDCA3, CDCA4, CDHR1, CDHR5, CDK3, CDK5RAP3, CDK6, CDKL2, CDPF1, CEBPB, CEL, CELA1, CENPM, CENPT, CEP104, CEP85L, CEP89, CERS4, CFAP263, CFAP45, CFB, CFD, CFL1, CGREF1, CHAF1A, CHAT, CHCHD10, CHCHD5, CHKA, CHKB, CHMP1A, CHMP2A, CHPF2, CHRM4, CHST14, CHST15, CHST8, CIAO2B, CIAO3, CIITA, CIMIP4, CINP, CISD3, CKMT1B, CLASRP, CLCN1, CLCN6, CLDN12, CLEC3B, CLEC4G, CLK3, CLP1, CLPP, CLPS, CLPTM1L, CLRN2, CLSTN2, CLTA, CLTB, CNFN, CNN2, CNNM4, CNP, CNPY4, COASY, COBL, COG4, COL18A1, COL4A2, COL4A6, COL5A1, COL7A1, COL8A2, COL9A1, COLGALT1, COMMD1, COMMD5, COMMD7, COPE, COPZ2, COQ8B, CORO1A, CORO1B, CORO2B, CPA4, CPA5, CPNE1, CPNE2, CPNE6, CPNE7, CPNE9, CPTP, CPZ, CRADD, CRAT, CRELD2, CROCC, CRTC2, CRYBB2, CRYBB3, CRYL1, CSF2, CSTB, CTNNBIP1, CTNNBL1, CTRC, CTU2, CUL4A, CXCL16, CXCR2, CXCR5, CYP24A1, CYP2A6, CYP2E1, CYTH2, D2HGDH, DAP3, DAPK3, DCAF11, DCAF4, DCAF7, DCAF8, DCDC2B, DCT, DDA1, DDIT3, DDX39A, DDX49, DDX51, DEF6, DEFB119, DET1, DHPS, DHRS12, DHRS7B, DHRS7C, DHX33, DHX34, DHX35, DHX58, DIRAS1, DKC1, DKKL1, DLG5, DMAP1, DMRTC2, DMTN, DNAAF1, DNAAF5, DNAI1, DNAI2, DNAJB5, DNAJC17, DNAJC18, DNAJC3, DNAJC5, DNAL4, DNMT1, DNTTIP1, DOCK6, DPAGT1, DPEP1, DPH1, DPP3, DPYSL5, DRC10, DRD2, DTX1, DTYMK, DUS1L, DUSP23, DUSP9, DYNLRB2, DYNLT2, E4F1, ECHDC3, ECI2, EEF1A2, EEF1AKMT1, EEF1D, EEF2, EFHB, EFHD2, EFNB2, EGFL7, EHD1, EHD4, EIF3D, EIF3G, EIF3I, EIF4EBP1, EIF4G1, ELMO2, ELMO3, ELOF1, ELP5, EMC9, EMD, EME1, EMILIN1, EMILIN2, EML3, EMP1, EMP3, ENO1, ENSA, ENTPD6, EPHB2, EPHB4, ERAL1, ERBB4, ERCC8, ERI3, ESPN, ESRRA, ESYT1, ETFB, ETFBKMT, ETV2, EVC, EVC2, EXOC7, EXOSC4, EXTL3, F2RL3, FABP3, FABP6, FADS3, FADS6, FAH, FAIM2, FAM167B, FAM180B, FAM193B, FAM228A, FAM24A, FANK1, FARP1, FARSA, FARSB, FBL, FBLN7, FBXL6, FBXO2, FBXO38, FBXO6, FCHO1, FDPS, FER1L6, FES, FHL2, FHL5, FLAD1, FLNA, FLT4, FLYWCH2, FMNL1, FN3K, FNDC5, FNDC8, FOXRED2, FPGS, FRS3, FTO, FURIN, FUS, FXYD1, FXYD4, FZD5, G6PC2, G6PD, GABARAP, GABRG3, GADD45G, GADL1, GALNT12, GALT, GAS2L1, GAS7, GAST, GATA5, GBX2, GCAT, GDF2, GDF5, GEMIN4, GFI1, GFOD1, GFRA2, GHRHR, GIP, GIPC1, GJB5, GJD2, GKN2, GLB1L, GLI4, GLRA1, GLT6D1, GLYAT, GMEB1, GMPPA, GMPPB, GNA13, GNA15, GNAT3, GNG13, GNG7, GNL1, GPBAR1, GPN2, GPR107, GPR137, GPR162, GPR61, GPRC5D, GPS1, GPS2, GPX1, GRAMD1A, GRHL2, GRHL3, GRHPR, GRK2, GRK5, GRK6, GSG1L, GSN, GSTP1, GSTZ1, GTF2H4, GTF3C5, GTSF1, GUK1, HAAO, HAGH, HAGHL, HAND1, HAND2, HAS3, HAUS4, HAUS8, HAX1, HBQ1, HDAC5, HDC, HDLBP, HDX, HECTD3, HELT, HEPACAM, HEPH, HEXD, HEXIM2, HHATL, HIGD1B, HINT2, HK3, HMBS, HMG20B, HOXB1, HOXC6, HOXD4, HPD, HPX, HRC, HSBP1, HSD17B8, HSF4, HSH2D, HSP90AB1, HSP90B1, HSPB1, HTR1A, HTR1B, HTR4, HTRA3, HUS1, HYAL2, ICAM1, ICOSLG, ID1, IDH3G, IER2, IER3, IER5, IER5L, IFI44L, IFI6, IGF2, IGF2BP1, IGFBP5, IGSF21, IGSF8, IKBKE, IL12RB1, IL15RA, IL16, IL22RA1, IL25, IL3, IL38, ILF3, ILK, IMPA2, INF2, ING1, INHA, INHBA, INKA1, INO80, INTS10, INTS11, IP6K1, IP6K2, IPO4, IQCF2, IQCF6, IRF1, IRS1, ISY1, ITGA2, ITGA2B, ITGA3, ITGB2, ITGB5, ITGB7, ITIH1, ITLN1, ITPKB, ITPRIP, IYD, JAML, JUNB, KANSL3, KAT6B, KAT8, KATNB1, KAZN, KCNA5, KCND3, KCNF1, KCNIP1, KCNIP2, KCNJ10, KCNJ12, KCNN1, KCTD18, KCTD7, KHK, KHNYN, KIAA0930, KIF9, KIFC1, KLC1, KLHDC8B, KLHL21, KLHL25, KLHL42, KLHL6, KLK8, KRABD2, KRT13, KRT14, KRT18, KRT38, KRT72, KRT80, KRTDAP, KYAT1, L1CAM, LAMTOR4, LBR, LCLAT1, LCMT1, LCN2, LDB1, LENEP, LGALS2, LGALS7, LGALS7B, LGALS9, LGI4, LHB, LHPP, LHX4, LIM2, LIMD2, LIMK2, LIMS2, LIN37, LINGO2, LIX1, LMAN2L, LMBR1L, LMCD1, LMLN, LONP1, LPAR3, LPIN1, LPXN, LRCH3, LRFN3, LRP1, LRRC36, LRRC45, LRRC46, LRRC47, LRRC8A, LSP1, LTB4R, LY6D, LY6H, LYPD1, LYPD4, LYPLA2, LYZL1, MAB21L2, MACC1, MAN2C1, MANEAL, MAP2K2, MAP2K3, MAP3K14, MAP3K4, MAP3K6, MAP4, MAPK1, MAPK13, MAPK8IP2, MAPKAP1, MARK2, MAST1, MAST4, MBP, MCAT, MCM2, MCM3, MDFI, MDK, MDN1, MECR, MED10, MED11, MED24, MEF2D, MEGF8, MEGF9, MEIS3, MEN1, METTL13, METTL25B, METTL27, MFGE8, MFHAS1, MFSD12, MGAT4B, MGAT5, MGST3, MICAL1, MICAL2, MICOS10, MIGA2, MKRN1, MLLT1, MMAA, MMAB, MMP15, MMP23B, MMP28, MOB3A, MON1A, MORN3, MOSPD3, MPP3, MRGBP, MRGPRF, MROH7, MRPL16, MRPL22, MRPL28, MRPL37, MRPL38, MRPL41, MRPL54, MRPL55, MST1, MTMR3, MTUS2, MUSTN1, MVB12B, MXD3, MXRA7, MYBBP1A, MYBL2, MYBPH, MYH9, MYL3, MYL6B, MYL7, MYO10, MYO1C, MYO1E, MYO1G, MYOC, MYOZ3, MZB1, NAA38, NAALADL1, NAPA, NASP, NAV2, NAV3, NBAS, NBEAL2, NCF1, NCK2, NCOA3, NCR3, NDST1, NDST3, NDUFA10, NDUFA13, NDUFA3, NDUFA7, NDUFA8, NDUFA9, NDUFB11, NDUFB7, NDUFS7, NEB, NEURL4, NF2, NFE2, NGF, NGRN, NHP2, NIBAN2, NINJ2, NLE1, NME3, NME6, NMRK2, NOB1, NOC2L, NOP14, NOP2, NOP56, NOS1AP, NOTCH1, NPEPL1, NPFF, NPM2, NPSR1, NPTX2, NPY, NR1H2, NR2F6, NRAP, NT5C, NT5DC2, NTMT2, NTSR2, NUDC, NUDT16L1, NUDT22, NUFIP2, NUMA1, NXT1, OAZ3, OCEL1, ODAD3, OGFOD2, OLFM1, ONECUT1, OPN1LW, OPN1SW, OPRL1, OPRM1, ORAI2, ORMDL3, OTOS, OXT, P3H3, PABPC1L2A, PACS1, PACSIN3, PADI3, PAK5, PALM2AKAP2, PAM16, PANK4, PARD6A, PARL, PARS2, PATE1, PCBP3, PCED1A, PCYOX1L, PDCD11, PDE1B, PDE6H, PDE9A, PDF, PDGFC, PDGFRB, PDXK, PDZK1IP1, PEBP4, PET100, PFKP, PFN3, PGBD5, PGC, PGF, PGLYRP1, PGS1, PHACTR2, PHEX, PHF19, PHLDB3, PHYHD1, PICK1, PIDD1, PIEZO1, PIK3IP1, PIK3R2, PIP4K2B, PKIG, PKN1, PLA2G2D, PLAUR, PLBD2, PLCB3, PLCD1, PLCL1, PLD1, PLD3, PLEC, PLEKHA8, PLEKHH1, PLPP2, PLXNB1, PML, PMM2, PMVK, PODNL1, POLA2, POLR1B, POLR2F, POR, POU2F1, POU3F2, POU4F3, POU6F1, PPOX, PPP1R14A, PPP1R7, PRAF2, PRCP, PRDX1, PRDX5, PRELID1, PRELP, PREX1, PRKAA2, PRKCA, PRKCG, PRKCSH, PRKCZ, PRMT8, PROC, PRODH2, PRORP, PRPF19, PRPF40B, PRPF6, PRR7, PRRC2A, PRRC2B, PSENEN, PSMB7, PSMC1, PSMC3, PSMD11, PSTPIP1, PTAFR, PTCHD4, PTOV1, PTPRCAP, PTPRM, PUF60, PVALB, PWP2, PXMP4, PYCR3, PYGM, RAB11B, RAB11FIP3, RAB15, RAB37, RAB38, RAB3A, RAB5C, RAB9B, RAD54L2, RAF1, RALBP1, RAPGEF1, RAPGEF3, RARG, RASA4, RASEF, RASGRF1, RASGRP2, RASIP1, RBM14, RBM42, RBM6, RBP5, RDX, REC8, REEP2, REN, RER1, RETN, REXO1, REXO2, RFFL, RFXANK, RGS3, RHBDF1, RHBDF2, RHBDL1, RHOD, RHPN1, RIC8A, RIMS1, RIMS4, RNASE2, RNASEH2C, RNF121, RNF135, RNF167, RNF181, RNF183, RNF215, RNF220, RNF25, RNF26, RNF5, RPH3AL, RPL13, RPL28, RPL30, RPLP0, RPLP1, RPP38, RPS18, RPS19BP1, RPS28, RPS8, RPS9, RRBP1, RS1, RSPH10B, RSPH6A, RSPH9, RTN2, RUVBL1, RUVBL2, RXFP1, RYR1, S100A1, S100A12, S100A4, S100A5, S100A7, S100A8, SAA1, SAMD14, SAMM50, SAPCD1, SAXO4, SBNO2, SBSN, SCAMP4, SCN2B, SCNM1, SDF2, SDHA, SDHB, SEC13, SEL1L2, SEMA4B, SERPINA1, SERPINF2, SETDB1, SETMAR, SFTA2, SGCA, SH2D1B, SH2D5, SH3GLB2, SH3TC2, SHB, SHBG, SHF, SHISA3, SHISA4, SIL1, SIPA1, SLA2, SLC13A5, SLC16A13, SLC16A5, SLC16A6, SLC1A2, SLC1A6, SLC22A16, SLC23A1, SLC24A2, SLC25A14, SLC25A19, SLC25A2, SLC25A22, SLC25A29, SLC25A34, SLC25A41, SLC27A4, SLC27A5, SLC30A3, SLC34A2, SLC35B3, SLC35H1, SLC36A1, SLC38A12, SLC39A14, SLC3A2, SLC4A2, SLC5A5, SLC6A17, SLC6A2, SLC6A8, SLC7A2, SLC9A1, SLURP1, SMAD3, SMARCD1, SMC1B, SMG5, SMG7, SMG9, SMOX, SMPD3, SMYD1, SNAI1, SNCG, SNN, SNRNP25, SNRPB, SNRPD2, SNUPN, SNX1, SNX16, SNX21, SNX33, SNX8, SOCS3, SOCS7, SORBS1, SOX10, SOX14, SP1, SPAG5, SPAG7, SPATA20, SPATA22, SPATA3, SPI1, SPINK4, SPINK7, SPMAP2, SPNS1, SPSB1, SPSB4, SPTA1, SPTLC3, SRC, SRI, SRPK3, SRPRA, SSH3, SSTR2, SSTR5, ST3GAL1, ST3GAL2, ST3GAL3, ST6GAL1, ST6GALNAC4, ST8SIA3, STAB2, STAM2, STARD9, STK10, STK11, STK24, STK32B, STPG1, STX16, STXBP1, STXBP2, STYXL1, SUFU, SULT2B1, SUMF1, SUPT5H, SUPT6H, SYCE3, SYNE3, SYT12, TADA3, TAF4B, TAGLN, TANGO6, TARBP2, TBC1D13, TBCD, TBX4, TBXT, TCEA2, TCF25, TCF3, TCF7, TCIRG1, TCN1, TCN2, TDRKH, TEAD3, TECR, TECTB, TEKT3, TESK1, TEX261, TFAP2D, TFCP2L1, TFF1, TFF2, TFIP11, TGM3, TGM6, TGM7, THEM5, THOC5, THOP1, THPO, THTPA, TIMM17A, TIMM21, TIMM22, TIMM50, TIMM8B, TINAGL1, TK1, TKFC, TLCD1, TLN2, TLR4, TLR9, TLX2, TM9SF4, TMC4, TMC6, TMC8, TMCO4, TMED1, TMEM114, TMEM119, TMEM120A, TMEM129, TMEM132A, TMEM160, TMEM176B, TMEM184B, TMEM205, TMEM208, TMEM219, TMEM234, TMEM40, TMEM89, TMEM8B, TMEM9, TMUB1, TNFAIP2, TNIP1, TNNC1, TNNI2, TNNI3, TNNT1, TNXB, TOMM40, TPM2, TPPP, TPPP2, TRAF3IP3, TRAP1, TRAPPC5, TRERF1, TRIM11, TRIM17, TRIM28, TRIM3, TRMT2A, TRPC7, TRPV2, TRRAP, TSC22D4, TSEN34, TSEN54, TSGA13, TSR3, TSSK4, TTC13, TTC3, TTC9, TTI1, TUBA8, TUBB3, TUBB4B, TUBG1, TUBGCP2, TUFM, TULP3, TWIST2, TXNL4A, TYW2, UBA1, UBA7, UBAP2L, UBE3B, UBL4A, UBL5, UBL7, UBTD1, UBTF, ULK1, UNC93A, UNC93B1, UPB1, URB2, USE1, USHBP1, USP2, USP36, USP40, USP54, UTF1, UXT, VAMP8, VARS2, VASH1, VDR, VEGFA, VGLL2, VPREB3, VPS11, VPS51, VPS52, VPS8, VSIG2, VSIG4, VWA1, VWF, WASF2, WBP2, WDR27, WDR7, WDR77, WDR83, WFDC2, WFDC3, WFIKKN1, WIPI1, WSCD1, WSCD2, WTIP, XAB2, XCR1, XPC, YBEY, YDJC, YOD1, YPEL2, ZAR1L, ZBED4, ZBTB32, ZBTB40, ZBTB45, ZC2HC1B, ZCWPW1, ZFAND2B, ZFP36L1, ZFTRAF1, ZFYVE1, ZHX2, ZMAT5, ZMIZ1, ZNF142, ZNF202, ZNF311, ZNF335, ZNF598, ZNF622, ZNF653, ZNF697, ZNF865, ZNHIT1, ZNHIT3, ZPLD1, ZSWIM8, ZYX

Column: srep30281-s13.xls-A3YvsF110-BlastSymbol
Caption: Supplementary Table S12
Genes (1590): A1BG, AAMDC, AARSD1, ABCA3, ABCB8, ABCB9, ABCD4, ABCF2, ABCG4, ABHD11, ABHD14A, ABL1, ABTB3, ACAA1, ACAD8, ACAD9, ACADVL, ACBD5, ACKR1, ACKR3, ACO1, ACO2, ACOT13, ACOX1, ACR, ACTA1, ACTG2, ACTN3, ACTN4, ACTR3B, ACY1, ADA, ADCK5, ADCY9, ADD2, ADM5, ADPGK, ADPRHL1, ADRM1, ADSS1, AFG3L2, AGER, AGPAT2, AHSP, AIFM2, AJAP1, AJUBA, AK8, AKR1A1, AKR7A3, AKT3, ALDH1A3, ALG3, ALOX12B, ALS2CL, ALX3, ANAPC11, ANAPC15, ANG, ANGPTL6, ANK3, ANKZF1, ANO10, ANXA13, ANXA2, AP1M1, AP2S1, AP3B2, APBA3, APLP1, APOA2, APOA4, APOC2, APOC3, APOE, APRT, APTX, AQP4, AQP7, ARAP3, ARHGAP10, ARHGAP22, ARHGDIA, ARHGDIG, ARHGEF40, ARID1B, ARL6IP4, ARMC5, ARMC7, ARMH1, ARPC1B, ARSL, ASB12, ASB13, ASCC2, ASIC2, ASPHD1, ASPSCR1, ATG101, ATG13, ATG14, ATP13A1, ATP1A4, ATP1B2, ATP2C2, ATP5MC2, ATP5PD, ATP6V1F, ATP7A, ATP8B4, ATP9B, ATXN2, ATXN7L1, ATXN7L2, AURKA, AURKAIP1, B3GALT6, B3GAT3, B3GLCT, B3GNT7, B4GALT5, B4GALT7, BAG5, BAG6, BATF, BATF3, BCAN, BCAP31, BCAR1, BCAT2, BCL2L11, BCL2L12, BCL7A, BCL7C, BCL9L, BCORL1, BEST4, BFAR, BFSP1, BGLAP, BICRA, BIN3, BLK, BLVRB, BMP4, BOP1, BORCS5, BPIFA1, BPIFC, BRCA1, BRD8, BRI3BP, BRK1, BRS3, BSCL2, BSG, BTBD2, BUD13, C10orf90, C11orf71, C11orf91, C16orf78, C19orf18, C19orf44, C19orf47, C1QA, C1QC, C1QTNF1, C1QTNF12, C1QTNF5, C1orf116, C2, C3, C3orf18, C6orf136, C6orf89, CA4, CACNA1D, CACNB3, CACNG2, CACTIN, CACUL1, CADM3, CALM2, CALY, CAMKV, CAMP, CAMSAP3, CAPG, CARD11, CARD14, CARD19, CARHSP1, CARM1, CASTOR2, CAVIN3, CBLC, CBLN3, CBLN4, CBX4, CCDC106, CCDC12, CCDC124, CCDC167, CCDC181, CCDC22, CCDC70, CCDC8, CCDC85B, CCDC86, CCKBR, CCL14, CCL3, CCL3L3, CCL5, CCND1, CCNO, CCNQ, CCR6, CCS, CCT7, CD1A, CD247, CD248, CD300A, CD320, CD79B, CD80, CDC20B, CDC25A, CDC37, CDC42, CDCA3, CDCA4, CDHR1, CDHR5, CDK3, CDK5RAP3, CDK6, CDKL2, CDPF1, CEBPB, CEL, CELA1, CENPM, CENPT, CEP104, CEP85L, CEP89, CERS4, CFAP263, CFAP276, CFAP45, CFAP68, CFAP90, CFB, CFD, CFL1, CGREF1, CHAF1A, CHAT, CHCHD10, CHCHD5, CHKA, CHKB, CHMP1A, CHMP2A, CHPF2, CHRM4, CHST14, CHST15, CHST8, CIAO2B, CIAO3, CIITA, CIMAP3, CIMIP2C, CIMIP4, CINP, CISD3, CKMT1A, CLASRP, CLCN1, CLCN6, CLDN12, CLEC2D, CLEC3B, CLEC4G, CLIC6, CLK3, CLP1, CLPP, CLPS, CLPTM1L, CLRN2, CLSTN2, CLTA, CLTB, CLUH, CNFN, CNN2, CNNM4, CNP, CNPY4, COASY, COBL, COG4, COL18A1, COL4A2, COL4A6, COL5A1, COL7A1, COL8A2, COL9A1, COLGALT1, COMMD1, COMMD5, COMMD7, COPE, COPZ2, COQ8B, CORO1A, CORO1B, CORO2B, COX14, COX4I1, COX4I2, COX6A2, COX6B1, COX7A1, CPA4, CPA5, CPNE1, CPNE2, CPNE6, CPNE7, CPNE9, CPTP, CPZ, CRADD, CRAT, CRELD2, CROCC, CRTC2, CRYBB2, CRYBB3, CRYL1, CSF2, CSTB, CTNNBIP1, CTNNBL1, CTRC, CTSE, CTU2, CUL4A, CXCL16, CXCR2, CXCR5, CXorf49, CYBRD1, CYP24A1, CYP26B1, CYP2A13, CYP2D6, CYP2E1, CYP4F22, CYTH2, CZIB, D2HGDH, DAP3, DAPK3, DCAF11, DCAF4, DCAF7, DCAF8, DCDC2B, DCT, DDA1, DDIT3, DDT, DDX39A, DDX49, DDX51, DEF6, DEFB119, DEPP1, DERL2, DET1, DHPS, DHRS12, DHRS7B, DHRS7C, DHX33, DHX34, DHX35, DHX58, DIRAS1, DKC1, DKKL1, DLG5, DMAP1, DMKN, DMRTC2, DMTN, DNAAF1, DNAAF5, DNAI1, DNAI2, DNAJB5, DNAJC17, DNAJC18, DNAJC3, DNAJC5, DNAL4, DNMT1, DNTTIP1, DOCK6, DPAGT1, DPEP1, DPH1, DPP3, DPYSL5, DRC10, DRD2, DTX1, DTYMK, DUS1L, DUSP18, DUSP23, DUSP9, DYNLRB2, DYNLT2, E4F1, ECHDC3, ECHS1, ECI2, ECRG4, EEF1A2, EEF1AKMT1, EEF1D, EEF2, EFHB, EFHD2, EFNB2, EGFL7, EHD1, EHD4, EIF3C, EIF3D, EIF3G, EIF3I, EIF4EBP1, EIF4G1, ELMO2, ELMO3, ELOF1, ELP5, EMC9, EMD, EME1, EMILIN1, EMILIN2, EML3, EMP1, EMP3, ENO3, ENSA, ENTPD6, EOLA1, EPHB2, EPHB4, ERAL1, ERBB4, ERCC8, ERI3, ESPN, ESRRA, ESYT1, ETFB, ETFBKMT, ETV2, EVC, EVC2, EXOC7, EXOSC4, EXTL3, F2RL3, FAAH, FABP3, FABP6, FADS3, FADS6, FAH, FAIM2, FAM167B, FAM174C, FAM180B, FAM193B, FAM228B, FAM229A, FAM24A, FAM25C, FANK1, FARP1, FARSA, FARSB, FBL, FBLN7, FBXL6, FBXO2, FBXO6, FCHO1, FDPS, FER1L6, FES, FHL2, FHL5, FKBP2, FLAD1, FLNA, FLT4, FLYWCH2, FMNL2, FN3K, FNDC5, FNDC8, FOLR1, FOXRED2, FPGS, FRS3, FTO, FURIN, FUS, FUT2, FXYD1, FXYD2, FXYD3, FZD5, G6PC2, G6PD, GABARAP, GABRG3, GADD45G, GADL1, GALNT12, GALT, GAMT, GAS2L1, GAS7, GAST, GATA5, GBX2, GCAT, GDF2, GDF5, GEMIN4, GEMIN7, GFI1, GFOD1, GFRA2, GH1, GHRHR, GIP, GIPC1, GJB5, GJD2, GKN2, GLB1L, GLI4, GLRA1, GLT6D1, GLYAT, GMEB1, GMPPA, GMPPB, GNA13, GNA15, GNAT3, GNG13, GNG7, GNL1, GPBAR1, GPN2, GPR107, GPR137, GPR161, GPR162, GPR61, GPRC5D, GPS1, GPS2, GPX1, GRAMD1A, GRHL2, GRHL3, GRHPR, GRK2, GRK5, GRK6, GRTP1, GSG1L, GSN, GSTM1, GSTP1, GSTT1, GSTZ1, GSX2, GTF2H4, GTF2IRD2B, GTF3C5, GTSF1, GUCA2B, GUK1, GUSB, H1-10, H2AC19, H2AC21, H2AJ, H2BC5, H3-3B, H3C10, H3C14, H4C6, HAAO, HAGH, HAGHL, HAND1, HAND2, HAS3, HAUS4, HAUS8, HAX1, HBA1, HBQ1, HDAC5, HDC, HDGFL2, HDLBP, HDX, HECTD3, HELT, HEPACAM, HEPH, HEXD, HEXIM2, HHATL, HIGD1B, HINT2, HK3, HLA-DMA, HMBS, HMG20B, HNRNPA1, HOXB1, HOXC6, HOXD4, HPD, HPX, HRC, HSBP1, HSD17B8, HSF4, HSH2D, HSP90AB1, HSP90B1, HSPB1, HTR1A, HTR1B, HTR4, HTRA3, HUS1, HYAL2, ICAM1, ICOSLG, ID1, IDH3G, IER2, IER3, IER5L, IFI44L, IFI6, IFITM3, IGF2, IGF2BP1, IGFBP5, IGLL5, IGSF21, IGSF8, IKBKE, IL12RB1, IL15RA, IL16, IL1B, IL22RA1, IL25, IL38, ILF3, ILK, IMPA2, INF2, ING1, INHBA, INKA1, INO80, INSYN1, INTS10, INTS11, IP6K1, IP6K2, IPO4, IQCF2, IQCF6, IRF1, IRS1, ISG15, ISY1-RAB43, ITGA2, ITGA2B, ITGA3, ITGB2, ITGB7, ITIH1, ITLN2, ITPKB, ITPRIP, IYD, JAML, KANSL3, KAT6B, KAT8, KATNB1, KAZN, KCNA5, KCND3, KCNF1, KCNIP1, KCNIP2, KCNJ1, KCNJ10, KCNJ12, KCNN1, KCTD18, KCTD7, KHK, KHNYN, KIAA0930, KIF9, KIFC1, KLC1, KLF2, KLHDC8B, KLHL21, KLHL25, KLHL42, KLHL6, KLK8, KRABD2, KRT13, KRT17, KRT18, KRT31, KRT32, KRT37, KRT72, KRT80, KRT82, KRT83, KRT86, KRTAP10-3, KRTAP10-7, KRTAP26-1, KRTDAP, KYAT1, L1CAM, LAMTOR4, LBR, LCLAT1, LCMT1, LCN2, LDB1, LENEP, LGALS1, LGALS2, LGALS7B, LGALS8, LGALS9, LGI4, LHB, LHPP, LHX4, LILRB5, LIM2, LIMD2, LIMK2, LIMS2, LIN37, LINGO2, LIX1, LMAN2L, LMBR1L, LMCD1, LMLN, LOC100653049, LONP1, LPAR3, LPIN1, LPXN, LRCH3, LRFN3, LRP1, LRRC36, LRRC45, LRRC46, LRRC47, LRRC8A, LSP1, LTB4R, LY6D, LY6H, LYPD1, LYPD4, LYPLA2, LYZL1, MAB21L2, MACC1, MADCAM1, MAGEA9, MAGED4B, MAN2C1, MANEAL, MAP2K2, MAP2K3, MAP3K14, MAP3K4, MAP3K6, MAP4, MAPK1, MAPK11, MAPK13, MAPK8IP2, MAPKAP1, MARK2, MAST1, MAST4, MAX, MB, MBP, MCAT, MCM2, MCM3, MCTS1, MDFI, MDK, MDN1, MECR, MED10, MED11, MED24, MEF2D, MEGF8, MEGF9, MEIS3, MEN1, METTL13, METTL25B, METTL26, METTL27, MFGE8, MFHAS1, MFSD12, MGAT4B, MGAT5, MGST3, MICAL1, MICAL2, MICOS10, MICOS13, MIGA2, MISP, MKRN1, MLLT1, MMAA, MMAB, MMP15, MMP23B, MMP28, MOB3A, MON1A, MORN3, MOSPD3, MPP3, MRGBP, MRGPRF, MROH7, MRPL16, MRPL22, MRPL28, MRPL37, MRPL38, MRPL41, MRPL54, MRPL55, MST1, MT2A, MTMR3, MTNAP1, MTRES1, MTUS2, MUSTN1, MVB12B, MXD3, MXRA7, MYBBP1A, MYBL2, MYBPH, MYH7, MYH9, MYL3, MYL6B, MYL7, MYL9, MYO10, MYO1C, MYO1E, MYO1G, MYOC, MYOZ3, MZB1, NAA38, NAALADL1, NAPA, NASP, NAV2, NAV3, NBAS, NBEAL2, NCF1, NCK2, NCOA3, NCR3, NDST1, NDST3, NDUFA10, NDUFA13, NDUFA3, NDUFA7, NDUFA8, NDUFA9, NDUFB11, NDUFB7, NDUFS7, NEB, NEURL1, NEURL4, NF2, NFE2, NGF, NGRN, NHP2, NIBAN2, NINJ2, NLE1, NME3, NME6, NMRK2, NOB1, NOC2L, NOP14, NOP2, NOP56, NOS1AP, NOTCH1, NPEPL1, NPFF, NPM2, NPSR1, NPTX2, NR1H2, NR2F6, NRAP, NT5C, NT5DC2, NTMT2, NTSR2, NUDC, NUDT14, NUDT16L1, NUDT22, NUFIP2, NUMA1, NXT1, OAZ3, OCEL1, ODAD3, ODF2, OGFOD2, OLFM1, ONECUT1, OPN1LW, OPN1SW, OPRL1, OPRM1, OR1M1, OR2A5, OR2AT4, OR4X2, OR51G2, ORAI2, ORM1, ORMDL3, OTOS, OXT, P3H3, PABPC1L2B, PACS1, PACSIN3, PADI3, PAEP, PAK5, PALM2AKAP2, PAM16, PANK4, PARD6A, PARL, PARS2, PATE1, PCBP3, PCED1A, PCYOX1L, PDAP1, PDCD11, PDE1B, PDE6H, PDE9A, PDF, PDGFC, PDGFRB, PDLIM7, PDXK, PDZK1IP1, PEBP4, PET100, PFAS, PFKP, PFN3, PGA3, PGA4, PGBD5, PGC, PGF, PGLYRP1, PGS1, PHACTR2, PHEX, PHF19, PHLDB3, PHYHD1, PICK1, PIDD1, PIEZO1, PIK3IP1, PIK3R2, PIP4K2B, PKIG, PKN1, PLA2G2A, PLA2G2D, PLAUR, PLBD2, PLCB3, PLCD1, PLCL1, PLD1, PLD3, PLEC, PLEKHA8, PLEKHH1, PLPP2, PLXNB1, PML, PMM2, PMVK, PODNL1, POLA2, POLR1B, POLR2F, POLR2J, POR, POU2F1, POU3F2, POU4F3, POU6F1, PPOX, PPP1R14B, PPP1R7, PPP2R1A, PRAF2, PRCP, PRDX1, PRDX5, PRELID1, PRELP, PREX1, PRG3, PRKAA2, PRKCA, PRKCG, PRKCSH, PRKCZ, PRMT8, PRODH2, PRORP, PRPF19, PRPF40B, PRPF6, PRR7, PRRC2A, PRRC2B, PSENEN, PSMB7, PSMC1, PSMC3, PSMD11, PSTPIP1, PTCHD4, PTOV1, PTPRCAP, PTPRM, PUF60, PVALB, PWP2, PXDC1, PXMP4, PYCR3, PYGM, RAB11B, RAB11FIP3, RAB15, RAB37, RAB38, RAB5C, RAB9B, RAD54L2, RAF1, RALBP1, RAPGEF1, RAPGEF3, RARA, RARG, RASA4, RASEF, RASGRF1, RASGRP2, RASIP1, RBM14, RBM42, RBM6, RBP5, RCC1L, RDX, REC8, REEP2, REN, RER1, RETN, REXO1, REXO2, RFFL, RFXANK, RGS3, RHBDF1, RHBDF2, RHOD, RHPN1, RIC8A, RIMS1, RIMS4, RNASE2, RNASEH2C, RNF121, RNF135, RNF167, RNF181, RNF183, RNF215, RNF220, RNF25, RNF26, RNF5, RPH3AL, RPL13, RPL22L1, RPL28, RPL30, RPLP0, RPLP1, RPP38, RPS11, RPS18, RPS19BP1, RPS28, RPS29, RPS8, RPS9, RRBP1, RS1, RSPH10B, RSPH14, RSPH6A, RSPH9, RTL8C, RTN2, RUVBL1, RUVBL2, RXFP1, S100A1, S100A12, S100A4, S100A5, S100A7, S100A8, SAA1, SAMD14, SAMM50, SAPCD1, SAXO4, SBNO2, SBSN, SCAMP4, SCN2B, SCNM1, SCO2, SDF2, SDHA, SDHB, SEC13, SEMA4B, SERHL2, SERPINA1, SERPINA12, SERPINA3, SERPINF2, SETDB1, SETMAR, SGCA, SH2D1B, SH2D5, SH3GLB2, SH3TC2, SHB, SHBG, SHF, SHISA3, SHISA4, SIL1, SIPA1, SLA2, SLC12A4, SLC13A5, SLC16A13, SLC16A5, SLC16A6, SLC1A2, SLC1A6, SLC22A16, SLC23A1, SLC24A2, SLC25A14, SLC25A19, SLC25A2, SLC25A22, SLC25A29, SLC25A34, SLC25A41, SLC27A4, SLC27A5, SLC30A3, SLC34A2, SLC35B3, SLC35E4, SLC35G3, SLC35H1, SLC36A1, SLC38A12, SLC39A14, SLC3A2, SLC4A2, SLC5A5, SLC6A17, SLC6A8, SLC7A1, SLC9A1, SLURP1, SMAD3, SMARCD1, SMC1B, SMDT1, SMG5, SMG7, SMG9, SMIM12, SMOX, SMPD3, SMYD1, SNCG, SNN, SNRNP25, SNRPB, SNRPD2, SNU13, SNUPN, SNX1, SNX16, SNX21, SNX33, SNX8, SOCS3, SOCS7, SORBS1, SOX10, SOX14, SPAG5, SPAG7, SPATA20, SPATA22, SPATA3, SPI1, SPINDOC, SPINK4, SPINK7, SPMAP2, SPMIP6, SPMIP7, SPNS1, SPSB1, SPSB4, SPTA1, SPTLC3, SRC, SRI, SRPK3, SRPRA, SSH3, SSTR2, SSTR5, ST3GAL1, ST3GAL2, ST3GAL3, ST6GAL1, ST6GALNAC4, ST8SIA3, STAB2, STAM2, STARD9, STK10, STK11, STK24, STK32B, STPG1, STX16, STXBP1, STXBP2, STYXL1, SUFU, SULT2B1, SUMF1, SUPT5H, SUPT6H, SYCE3, SYNE3, SYT12, TADA3, TAF4B, TAGLN, TANGO2, TANGO6, TARBP2, TARP, TBC1D13, TBCD, TBX4, TBXT, TCAF1, TCEA2, TCF25, TCF7, TCF7L1, TCIRG1, TCN1, TCN2, TDRKH, TDRP, TEAD3, TECR, TECTB, TEKT3, TESK1, TEX261, TFAP2D, TFCP2L1, TFF1, TFF2, TFIP11, TFPI, TGM3, TGM6, TGM7, THEM5, THOC5, THOP1, THPO, THTPA, TIMM17A, TIMM21, TIMM22, TIMM50, TIMM8B, TINAGL1, TK1, TKFC, TLCD1, TLN2, TLR4, TLR9, TLX2, TM7SF2, TM9SF4, TMC4, TMC6, TMC8, TMCO4, TMED1, TMEM114, TMEM119, TMEM120A, TMEM129, TMEM132A, TMEM160, TMEM176B, TMEM184B, TMEM205, TMEM208, TMEM219, TMEM234, TMEM258, TMEM40, TMEM89, TMEM8B, TMEM9, TMUB1, TNFAIP2, TNIP1, TNNC1, TNNI2, TNNI3, TNNT1, TNXB, TOMM40, TPM2, TPPP, TPPP2, TPSB2, TRAF3IP3, TRAP1, TRAPPC5, TRERF1, TRIM11, TRIM17, TRIM28, TRIM3, TRMT2A, TRPC7, TRPV2, TRRAP, TSC22D4, TSEN34, TSEN54, TSGA13, TSR3, TSSK4, TTC13, TTC3, TTC9, TTI1, TTR, TUBA8, TUBB3, TUBB4B, TUBG1, TUBGCP2, TUFM, TULP3, TWIST2, TXNL4A, TYW2, UACA, UBA52, UBA7, UBAP2L, UBE3B, UBL4A, UBL5, UBL7, UBTD1, UBTF, UFSP1, ULK1, UNC93A, UNC93B1, UPB1, UQCR10, UQCR11, UQCRC1, URB2, USE1, USHBP1, USP2, USP36, USP40, USP54, UTF1, UXT, VAMP8, VARS2, VASH1, VEGFA, VGLL2, VPREB3, VPS11, VPS51, VPS52, VPS8, VSIG2, VSIG4, VSIR, VWA1, VWF, WASF2, WBP2, WDR27, WDR7, WDR77, WDR83, WFDC2, WFDC3, WFIKKN1, WIPI1, WSCD1, WSCD2, WTIP, XAB2, XCR1, XPC, YBEY, YDJC, YOD1, YPEL2, ZAR1L, ZBED4, ZBTB32, ZBTB40, ZBTB45, ZC2HC1B, ZCWPW1, ZFAND2B, ZFP36L1, ZFTRAF1, ZFYVE1, ZHX2, ZMAT5, ZMIZ1, ZNF133, ZNF142, ZNF202, ZNF311, ZNF335, ZNF474, ZNF598, ZNF607, ZNF622, ZNF653, ZNF665, ZNF697, ZNF850, ZNF865, ZNHIT1, ZNHIT3, ZPLD1, ZSWIM8, ZYX

Column: srep30281-s9.xls-F110vsF90-TargetGene
Caption: Supplementary Table S8
Genes (27): AJUBA, CA11, CDK6, COL12A1, CXCR2, CYP24A1, DLG5, DOCK6, FAH, GADL1, GPR107, IGSF21, KRT7, MAB21L2, NDUFA10, NDUFA3, NLE1, OGFOD2, P2RX1, PRKCA, RPS26, RS1, SNAPC2, SPP2, TIMD4, ZBED4, ZNF512B

Column: srep30281-s9.xls-F110vsF90-BlastSymbol
Caption: Supplementary Table S8
Genes (33): AJUBA, CA11, CDK6, CLEC2D, COL12A1, CXCR2, CYP24A1, DLG5, DOCK6, FAH, FKBP2, GADL1, GPR107, IGSF21, KRT7, MAB21L2, NDUFA10, NDUFA3, NLE1, OGFOD2, P2RX1, PGA5, PRKCA, RPS26, RPS29, RS1, SLC7A1, SNAPC2, SPP2, TIMD4, TTR, ZBED4, ZNF512B
